Source: Rummagene, which extracts columns of genes from supplementary tables. Genes are given as human symbols even where the study used another organism, and not in the table's order.

Genes (1544): AANAT, ABAT, ABCA1, ABCC8, ABCG2, ABCG4, ABHD15, ABL1, ABR, ABRA, ACAA1, ACACB, ACADL, ACADS, ACAP3, ACCS, ACMSD, ACOD1, ACOX2, ACSF3, ACSL6, ACSS1, ACTN4, ACVR2A, ACVR2B, ACVRL1, ADAD1, ADAM15, ADAMTS12, ADAMTS9, ADAR, ADCY1, ADCY5, ADCY7, ADCY9, ADCYAP1, ADCYAP1R1, ADGRB1, ADGRB3, ADGRE1, ADGRF1, ADIPOQ, ADIPOR1, ADM, ADNP, ADRA1A, ADRA2B, ADRM1, AFG1L, AGER, AGK, AGO4, AGT, AHCY, AHI1, AHSG, AIF1, AKAP13, AKAP6, AKR1C3, AKR1C4, AKT1, AKT2, ALDH1A2, ALDH3B2, ALDH5A1, ALOX15, AMACR, AMOT, AMPD3, ANAPC2, ANGPT1, ANGPTL3, ANKRD17, ANKRD53, ANO4, ANO6, ANP32B, ANXA1, AP2A1, AP2S1, APC, APEH, APOC2, APOC3, APOD, APOE, APP, AQP1, ARC, ARF1, ARF6, ARFGEF1, ARHGAP21, ARHGAP4, ARHGAP42, ARHGAP6, ARHGEF16, ARHGEF5, ARHGEF7, ARK2C, ARL1, ARPIN, ARPP19, ATF2, ATF5, ATG4B, ATM, ATN1, ATP13A2, ATP1B1, ATP2B4, ATP5MF, ATP5PB, ATP6AP1, ATP6V1E1, ATP7A, ATXN2L, AVIL, AVPR1B, AXIN1, AXIN2, AXL, B2M, B3GAT3, BABAM1, BACE1, BAD, BAG4, BAMBI, BAZ2A, BCAS3, BCDIN3D, BCHE, BCL2, BCL2L1, BCL6, BCL9L, BCO1, BCOR, BCR, BFAR, BICD2, BIN1, BIRC2, BIRC3, BLM, BLOC1S1, BMP10, BMP2, BMP4, BMP5, BMP6, BMP7, BMPR1A, BOK, BPNT2, BRCA2, BRD4, BTN2A1, BUB1B, CACNA2D1, CACNA2D2, CACNG2, CALM1, CAMK2A, CAMP, CAPG, CAPN3, CAPZA2, CARD8, CARM1, CARTPT, CASP2, CASP7, CASQ2, CAT, CAVIN3, CBLN1, CBS, CC2D2A, CCBE1, CCDC85B, CCL11, CCL15, CCL19, CCL21, CCL26, CCL5, CCM2L, CCN1, CCN2, CCNB2, CCND1, CCNI, CCNT1, CCR7, CCR8, CD14, CD160, CD19, CD1A, CD209, CD22, CD244, CD28, CD2AP, CD300A, CD34, CD3D, CD3E, CD74, CD86, CDC20, CDC27, CDC37, CDC42, CDC42EP1, CDC42EP5, CDC73, CDKN2C, CDKN3, CDON, CDX4, CEACAM1, CEACAM6, CENPC, CENPI, CENPX, CEP19, CEP295, CEP43, CEP55, CETN2, CFAP206, CFL1, CFLAR, CGAS, CGB2, CHD7, CHEK2, CHGA, CHMP1A, CHMP5, CHN2, CHP1, CHRAC1, CHRDL2, CHRM1, CHRNA1, CHRNA3, CHRNB2, CIB1, CIDEC, CITED1, CLASP2, CLCF1, CLCN2, CLCN3, CLCN6, CLIC4, CLP1, CLSTN1, CLTCL1, CLTRN, CNEP1R1, CNGB1, CNKSR3, CNMD, CNN2, CNOT1, CNOT3, CNOT4, CNOT8, CNPY3, CNR2, CNTN4, CNTN6, COA4, COL1A1, COL4A3, COL4A4, COPS5, COPS9, COQ3, CORIN, COX10, COX11, COX5B, COX7C, COX8C, CPNE9, CPS1, CPSF7, CPT1A, CPT1B, CRACR2A, CRAT, CRBN, CREB1, CRH, CRHR1, CRISP1, CRK, CRKL, CRP, CRY2, CRYAB, CRYBA1, CRYZL2P-SEC16B, CSF1, CSK, CSMD3, CSN2, CSNK1A1, CSNK1E, CSPG5, CST3, CST4, CTCF, CTHRC1, CTNNB1, CTNNBIP1, CTR9, CTSK, CTSZ, CTTN, CUBN, CUL3, CXCL10, CXCL12, CXCR3, CXXC1, CYFIP1, CYP17A1, CYP1A1, CYP1B1, CYP26A1, CYP3A4, CYTL1, DAB2, DAO, DAZAP1, DBN1, DCC, DCST1, DCTN1, DCTN2, DCTN3, DDIT4, DDOST, DDX11, DECR1, DEFA1, DEFA5, DGAT1, DGKG, DGKI, DHFR, DHRS7C, DIO2, DIS3L2, DKK1, DKK3, DLG2, DLG4, DLX2, DMBT1, DMPK, DMRT1, DMRT3, DMRTA2, DMTN, DNAAF6, DNAH11, DNAJA1, DNASE1, DNM2, DNM3, DNMT3A, DOC2B, DPH1, DPYD, DPYSL4, DRD3, DRGX, DROSHA, DSC3, DSCAM, DSEL, DSP, DUSP19, DUSP7, DUSP9, DVL1, DYRK1A, DYRK2, E2F7, E2F8, ECEL1, ECT2L, EDAR, EDEM1, EDN1, EDN3, EEF1AKMT1, EEF2, EEF2K, EFNA1, EFNA5, EFNB3, EFR3A, EGF, EGFL6, EGFL7, EGFR, EGR1, EIF2AK1, EIF2AK4, EIF2D, EIF3L, EIF4EBP2, EIF4G1, EIPR1, ELOVL2, EMD, EMID1, EMP2, EN1, ENG, ENPP3, EP300, EPHA3, EPHA4, EPHA5, EPHA7, EPHB2, EPHB3, EPHB6, EPO, ERBB4, ERC1, ERCC2, EREG, ERLEC1, ERN1, ERP29, ESRP2, EVI5L, EXT1, EYA2, F13B, F2RL1, F3, F5, F7, F8, FABP5, FAM107A, FAM20B, FANCA, FANCD2, FAR1, FAS, FASLG, FAT4, FBXL14, FBXO5, FBXW11, FCER2, FCGR2B, FCRL3, FEN1, FGD2, FGD4, FGF1, FGF10, FGF13, FGF2, FGF20, FGFR1, FGFR2, FGR, FITM2, FLNA, FLT3, FLT3LG, FMR1, FOLR1, FOLR2, FOS, FOXA2, FOXB1, FOXC1, FOXF1, FOXF2, FOXG1, FOXH1, FOXN2, FOXO1, FOXP3, FPR2, FRS2, FSCN1, FST, FYN, FZD5, GABRR2, GALNT13, GALNT7, GALR2, GAPDH, GAS1, GAS6, GATA1, GATA2, GATA3, GATA4, GATA6, GATAD2A, GATB, GBA2, GBP1, GCAT, GCK, GCLM, GCNT2, GDF2, GDF9, GDPD2, GEN1, GFPT1, GGT7, GHRHR, GHRL, GHSR, GIMAP7, GIP, GIPC1, GJC2, GJC3, GK5, GLI3, GLMN, GLRA1, GLRB, GLUL, GNAI2, GNAQ, GNB5, GOPC, GOT1, GPC3, GPD2, GPER1, GPHB5, GPLD1, GPR15LG, GPR35, GPR65, GPS2, GPSM3, GPX1, GRB2, GRB7, GREM1, GRHL2, GRIK2, GRIN1, GRIN2B, GRIN3B, GRIPAP1, GSC, GSK3A, GSK3B, GSR, GSTA3, GSTZ1, GTF2B, GTF2H1, GTPBP1, GTPBP4, GTSE1, GTSF1, GUCA1B, GYPA, GZF1, H1-5, H1-6, H1-7, H2BC3, H4C6, H4C9, HACD2, HACD3, HADH, HAND2, HAX1, HBM, HCK, HCLS1, HCRT, HCST, HDAC11, HDAC7, HDAC8, HECW2, HES1, HGF, HHATL, HHEX, HIF1A, HIPK1, HIPK2, HLA-B, HLA-DMB, HLA-DQB2, HLA-E, HLA-F, HLX, HMBOX1, HMGB1, HNRNPA2B1, HNRNPD, HNRNPU, HOXA11, HOXA5, HOXD10, HOXD12, HPN, HRG, HRH1, HRH3, HSP90AB1, HSPA1A, HSPA1B, HSPA5, HSPB1, HSPB6, HTR1A, HTR1B, HTR2C, HTRA4, HTT, HYAL2, ICAM1, ICE2, ID1, ID4, IDH3B, IFNA16, IFNA5, IFNG, IFNL3, IFNW1, IFRD1, IFT20, IGF1R, IGF2, IGF2BP2, IGFBP2, IGFBP3, IKZF1, IL10, IL12A, IL18, IL18R1, IL1B, IL1R2, IL1RN, IL22RA2, IL23A, IL34, IL36RN, IL6R, IL7, IL7R, ILK, IMMP1L, IMMT, INCENP, INHA, INHBE, INPP1, INPP4B, INPP5F, INPP5J, INS, INSR, INVS, IPCEF1, IPO5, IRAK1, IRF1, IRF3, IRS1, IRS2, ISG20, ITCH, ITGA2, ITGA6, ITGB2, ITGB3, ITIH1, ITPKB, IWS1, IYD, JAG1, JDP2, JMJD6, JSRP1, KANK1, KANK2, KASH5, KAT2A, KAT7, KCNA1, KCNA5, KCNB1, KCNE5, KCNH8, KCNIP1, KCNJ3, KCNJ5, KCNQ1, KCTD7, KDM3B, KDM4A, KIF16B, KIFAP3, KIFBP, KIR2DL4, KIRREL3, KIT, KLHL2, KMT5B, KPNB1, KRT10, KRT33B, KRT8, KRTAP19-6, LAG3, LAMA1, LAMP1, LAT, LCE3C, LCK, LDLR, LEF1, LEP, LGALS9, LGMN, LHX1, LHX6, LHX8, LILRB1, LILRB3, LILRB4, LIMCH1, LIMK1, LIN28A, LIPE, LIX1L, LLPH, LPAR3, LPL, LRG1, LRGUK, LRP1, LRP2, LRP5, LRP6, LRRC52, LRRC55, LRRK2, LRTOMT, LTF, LYG2, LYN, LYPD1, LYPLA2, LYZL2, LZTFL1, MACF1, MACROH2A2, MAD2L2, MAGEA2B, MAGT1, MAN1A1, MAP1LC3B2, MAP1S, MAP2K3, MAP3K2, MAP3K3, MAP3K5, MAPK1, MAPK14, MAPK3, MAPK9, MAPT, MARK1, MARK2, MAVS, MBD3L2, MBNL1, MCL1, MCTP2, MDGA1, MDM2, MECOM, MED1, MEDAG, MEF2C, MERTK, MESD, MESP1, MET, MFF, MFHAS1, MICALL2, MID2, MIMS2, MINAR1, MIP, MKKS, MLKL, MLLT6, MMP12, MMP2, MMP8, MOCS3, MPC2, MPIG6B, MPP7, MPST, MPV17L2, MRGPRX2, MRPL1, MRPL13, MRPS11, MRPS17, MSTN, MT-CO2, MT1E, MTA3, MTBP, MTCL2, MTERF4, MTHFR, MTIF3, MTOR, MTPN, MUL1, MUSK, MVB12B, MX1, MYBPC3, MYF5, MYH6, MYH9, MYLIP, MYLK2, MYO16, MYO1C, MYO5A, MYO5B, MYOCD, MYOD1, MYOF, MYOG, MYOM2, MYPN, NAP1L2, NAP1L3, NAPA, NCBP1, NCF1, NCKAP1L, NCOA6, NCS1, NCSTN, NDFIP1, NDST4, NDUFA6, NDUFB3, NDUFS1, NDUFS4, NEB, NECAB1, NEDD4, NEDD4L, NEK7, NET1, NEUROG1, NF1, NFAM1, NFATC4, NFKB1, NFKBIZ, NGRN, NHERF1, NIBAN1, NIPBL, NKD2, NKX2-1, NKX2-5, NKX3-1, NLGN1, NLGN3, NLRC4, NLRC5, NLRP7, NMBR, NME1, NMT1, NNT, NOD1, NOM1, NOP53, NOS2, NOS3, NOTCH1, NPC1, NPFF, NPFFR2, NPHP1, NPHP4, NPHS2, NPM1, NPTN, NPY2R, NQO2, NR1D1, NR1H4, NR2E1, NR3C1, NR4A1, NRBP2, NRP1, NSD2, NSDHL, NT5C1A, NT5E, NTMT1, NTRK3, NTSR1, NUBPL, NUDT21, NUMA1, NUMB, NUP107, NUP37, NUP62, NUS1, NXN, OAZ1, ODC1, OGA, OGG1, OLA1, OLFM3, OLFM4, OPHN1, OPN1MW, OPN4, OPRK1, OPRM1, OR10A7, OR10J1, OR14C36, OR56A1, OR5T1, OR9A2, OR9A4, ORC3, ORMDL2, OSM, OXR1, OXSR1, P2RX4, P2RX7, P2RY6, P3H4, PAK1, PAK5, PALB2, PALM3, PAM16, PARK7, PARP1, PARP9, PARPBP, PAX1, PAX2, PAX5, PAX8, PBX1, PC, PCDH7, PCDHGC3, PCSK9, PCYOX1, PDCD10, PDCD2, PDCL3, PDE4D, PDGFB, PDGFC, PDGFRB, PDPN, PDZD11, PEAR1, PEG10, PEX14, PEX2, PF4V1, PFKFB1, PFN1, PFN2, PGAM1, PGAM5, PGC, PGLYRP4, PHF1, PHLDA2, PHLPP1, PI16, PI4K2B, PIAS4, PIGG, PIGS, PIH1D1, PIK3CD, PIK3R1, PIK3R4, PIM2, PIM3, PIN1, PINX1, PIPOX, PITX2, PKD1, PKD2, PKP2, PLA2G15, PLA2G1B, PLA2G2A, PLA2G2D, PLA2G2E, PLD6, PLEKHA8, PLIN5, PLK1, PLXNA1, PML, PMP22, PNP, POGZ, POLR1C, POLR2A, POLR2D, POLR2K, PON3, POU3F3, POU4F1, POU4F2, PPARA, PPARD, PPIB, PPP1CA, PPP1R13L, PPP1R1A, PPP1R27, PPP1R2B, PPP1R3C, PPP1R8, PPP1R9A, PPP6C, PRDM14, PRDX2, PRDX3, PRDX4, PRELID3A, PRF1, PRKAA1, PRKAA2, PRKAG3, PRKCB, PRKCD, PRKCE, PRKD1, PRKDC, PRNP, PRODH2, PROM1, PROS1, PROX1, PRPF6, PSAP, PSCA, PSEN1, PSEN2, PSMA3, PSMA4, PSMA5, PSMB4, PSMC5, PSMD10, PSMD11, PSMD12, PSMD3, PSMD5, PSMD9, PSME4, PTAFR, PTCD2, PTEN, PTGDS, PTGIS, PTK2B, PTP4A3, PTPRD, PTPRR, PTS, PTX3, PUM1, PYDC2, RAB10, RAB12, RAB1A, RAB27B, RAB33B, RAB8A, RAC1, RACK1, RAD18, RAD51, RAD9A, RAET1L, RAG1, RAN, RAP1A, RAPGEF1, RARB, RBM14, RBM15B, RBM25, RBP3, RCC2, REG3G, RERE, RET, RFTN1, RGS2, RHBG, RHCG, RHOA, RHOB, RHOBTB2, RHOJ, RHOT2, RICTOR, RIF1, RIMS4, RIPK2, RIPK3, RNF111, RNF139, RNF169, RNF217, RNF220, RNFT1, RORA, RP1, RP1L1, RPL10A, RPL18, RPL29, RPL31, RPL37, RPS27A, RPS4X, RPSA, RREB1, RRS1, RTL10, RTP1, RUVBL1, RUVBL2, S100A10, S100A9, S1PR2, SARM1, SASH3, SATB1, SCARF1, SCN1B, SCN8A, SCN9A, SCP2, SCRIB, SCT, SDCBP, SDK2, SEC61B, SEH1L, SELE, SELENOK, SELENOM, SELENON, SEMA3C, SEMA3D, SEMA4D, SEMA4F, SEMA4G, SEMA5A, SEMA6C, SERGEF, SERPINA12, SERPINE1, SERPINF2, SESN2, SETD2, SETX, SEZ6, SFRP1, SFRP2, SFTPB, SGIP1, SGTA, SH2B2, SH3GL2, SH3KBP1, SH3RF1, SH3RF2, SH3RF3, SHANK3, SHH, SHLD1, SHLD2, SHOC1, SIGLEC15, SIK2, SIRT1, SIRT4, SIX4, SKAP1, SKOR1, SLC11A2, SLC15A4, SLC17A7, SLC18A1, SLC1A2, SLC24A5, SLC25A12, SLC25A20, SLC25A5, SLC26A4, SLC26A8, SLC27A2, SLC2A1, SLC31A2, SLC32A1, SLC35G1, SLC38A11, SLC46A1, SLC4A10, SLC51B, SLC5A7, SLC5A8, SLC6A14, SLC6A6, SLC7A11, SLC7A7, SLC8A1, SLC8A3, SLC9A1, SLITRK3, SLITRK4, SLX1A, SMAD1, SMAD2, SMAD4, SMAD5, SMAD6, SMAD7, SMARCA4, SMARCAL1, SMARCD3, SMCHD1, SMG7, SMO, SMPD1, SMPD2, SNAI2, SNCA, SNRPC, SNW1, SNX18, SNX2, SNX33, SNX4, SOBP, SOCS4, SOCS5, SOCS6, SOHLH1, SORBS1, SOSTDC1, SOX9, SPACA3, SPAG17, SPARC, SPAST, SPATA32, SPHK1, SPIN1, SPINT2, SPIRE2, SPO11, SPON1, SPP1, SPR, SPRED2, SPTBN5, SRC, SRCAP, SREBF1, SREBF2, SRF, SRSF6, SRSF7, ST14, ST3GAL6, STAP1, STARD4, STAT3, STAT5B, STC1, STEAP4, STK11, STK25, STK38, STK39, STMN1, STRAP, STXBP1, STXBP3, SUMO1, SUPT16H, SUPT6H, SWAP70, SWSAP1, SYCE1, SYCP1, SYK, SYNDIG1, SYNE2, SYNGAP1, SYT1, SYT7, SYTL4, TAC1, TAF1, TAF8, TARS3, TAS1R1, TBC1D20, TBC1D7, TBCD, TBX1, TBX20, TBX21, TBXA2R, TCF21, TENM2, TERF2, TESC, TFAP2A, TFAP2B, TFB2M, TFDP1, TFDP2, TGFB1, TGFB2, TGFB3, TGFBR1, THBS3, THBS4, TICAM1, TIRAP, TLR1, TLR4, TLR8, TM9SF4, TMC8, TMED2, TMED7, TMEM100, TMEM131L, TMEM14A, TMEM230, TMEM38B, TMEM41B, TMEM64, TMSB4X, TMTC3, TMUB1, TNC, TNF, TNFRSF12A, TNFRSF13C, TNFRSF1B, TNFRSF21, TNFSF11, TNFSF14, TNKS, TNNC1, TNNI3, TNRC6C, TNS2, TOMM70, TOP2A, TOPAZ1, TP53, TP53TG5, TP73, TPM1, TRAM2, TRAPPC10, TREM2, TREX2, TRIB3, TRIM27, TRIM31, TRIM32, TRIM68, TRIM71, TRIM9, TRMT112, TRMT9B, TRNP1, TRPM4, TRPV1, TRPV2, TRPV4, TSC2, TSC22D4, TSEN54, TSG101, TSPO, TSPYL6, TTL, TUBGCP3, TUBGCP5, TULP1, TUT4, TWF2, TXN, TXNL4A, TXNRD3, TYR, TYW3, UBA52, UBC, UBD, UBE2B, UBE2O, UBE3D, UGT1A7, UGT8, ULBP1, UNC119, UNC13A, UNC13B, UPF1, USP16, USP19, USP44, USP9X, UTP20, UVRAG, VAMP1, VAMP3, VAMP7, VAX1, VCAN, VCP, VEGFA, VPS35, VPS37B, VPS4A, VPS4B, VSTM2A, VSX1, WAC, WAPL, WASF1, WDR1, WDR36, WDR5B, WDR6, WFDC2, WFIKKN2, WHRN, WIPI1, WNK2, WNT10B, WNT11, WNT2, WNT3, WNT3A, WNT4, WNT5A, WRAP53, WRNIP1, WT1, WWP2, XBP1, XKR8, XPO7, XRCC1, XRN1, YES1, YWHAE, ZBTB46, ZBTB7B, ZC3H12A, ZC3HAV1, ZC4H2, ZDHHC15, ZFYVE16, ZIC1, ZMIZ1, ZNF16, ZNF207, ZNF365, ZNF443, ZNF451, ZNF580, ZNF703, ZNHIT1, ZP3, ZPR1
Column: bt-30-1-98-supple2.xlsx-GO_BP-Unnamed_63

Genes (1507): AAMP, ABAT, ABCA7, ABCB1, ABCC1, ABHD17C, ABL1, ABT1, ACACA, ACACB, ACBD6, ACE2, ACHE, ACKR2, ACO1, ACOX1, ACOX3, ACP5, ACP6, ACSM2B, ADAM9, ADAMTS13, ADCY1, ADCY2, ADCY9, ADCYAP1, ADCYAP1R1, ADD1, ADIPOQ, ADM, ADORA3, ADPRH, ADRA2C, AFDN, AGER, AGO1, AGTR1, AHCTF1, AHI1, AICDA, AIDA, AIF1, AKAP5, AKAP6, AKR1C1, AKR1C3, AKR7A3, AKT1, AKT2, ALDH3B1, ALDH7A1, ALKAL2, ALOX15B, ALOX5AP, ALPK3, AMER3, AMH, AMN, AMOTL1, AMTN, ANAPC2, ANKLE1, ANKRD11, ANKRD33, ANO2, ANO6, ANO9, ANP32B, ANXA1, ANXA4, ANXA7, AOC2, AP3D1, APAF1, APBA1, APEX1, APOA1, APOA5, APOBEC3C, APOC3, APOD, APOE, APP, APPL2, AQP1, AR, ARAP1, ARF1, ARG1, ARHGAP35, ARHGAP6, ARHGEF10, ARHGEF9, ARID2, ARID4B, ARL6IP1, ARL8A, ARPC1A, ARRB1, ASCC1, ASNS, ATAD2B, ATAD5, ATG3, ATG9A, ATP1A1, ATP1A2, ATP1B2, ATP2B1, ATP2B4, ATP4A, ATP5MC1, ATP5PD, ATP6V0B, ATP6V1G1, ATR, ATRX, AURKA, AVP, AVPR1A, AVPR2, AXIN2, AXL, AZIN2, B2M, B3GNT9, B4GALT1, BAG3, BAG6, BAMBI, BAP1, BAX, BAZ1A, BCAT2, BCL2, BCL2L2, BEST1, BIN1, BIRC3, BIRC6, BLOC1S6, BMP10, BMP2, BMP4, BMPR1A, BMPR1B, BNIP3, BOK, BOP1, BRAF, BRD4, BRD7, BRD8, BSG, C2CD2L, C2CD4A, C5AR1, C5AR2, CAB39, CACNA1C, CACNA1H, CACNA2D2, CACNB2, CALHM1, CALM1, CALR, CAMK1, CAMK1D, CAMK2B, CAMK2D, CAMKK2, CAMSAP2, CAPN3, CAPZA1, CAPZB, CARD18, CARD8, CARM1, CARMIL1, CARMIL2, CASC3, CASP14, CASP2, CASP3, CASP5, CASR, CATSPER3, CATSPERB, CAV1, CAV3, CAVIN4, CBR4, CCDC85C, CCK, CCL13, CCL16, CCL19, CCL2, CCL20, CCL21, CCL26, CCL3, CCN2, CCND1, CCR10, CCR7, CCT2, CCT3, CCT5, CCT6A, CCT8, CD14, CD160, CD177, CD1A, CD1B, CD200R1, CD209, CD28, CD300A, CD300C, CD300LF, CD320, CD36, CD3E, CD55, CD74, CD93, CDC42BPG, CDC42EP1, CDC42EP2, CDC42EP5, CDC50A, CDCA5, CDK1, CDK5R1, CEACAM1, CELF3, CEMIP, CENPP, CENPS, CERK, CERS2, CFAP221, CFAP91, CHAD, CHD5, CHEK2, CHMP2A, CHORDC1, CHP1, CHRM3, CHRNA3, CHRNA4, CHRNA9, CHST8, CIB1, CILP, CLASP1, CLC, CLCN4, CLEC10A, CLEC16A, CLIP1, CLTRN, CLU, CMTM3, CNOT1, CNOT4, CNP, CNTD1, CNTN6, CNTNAP4, COL12A1, COL14A1, COL1A1, COL1A2, COL4A5, COL7A1, COL8A1, COQ2, CORIN, CORO1A, COX11, COX8A, CP, CPEB1, CPEB2, CPLX4, CPNE7, CPNE9, CPSF1, CPT1A, CPT2, CRABP2, CREBBP, CRH, CRHBP, CRK, CRKL, CRTAM, CRY1, CRYBA2, CSAD, CSF1R, CSF2, CSK, CSNK1A1, CSNK1D, CSNK2A2, CST5, CSTF2, CTDP1, CTLA4, CTNNA1, CTNNA2, CTNNB1, CTSZ, CTTN, CUBN, CXADR, CXCL6, CYB5D2, CYBA, CYGB, CYLD, CYP19A1, CYP1A2, CYP26B1, CYP27B1, CYP2R1, CYP39A1, CYP4F2, CYP51A1, CYP7A1, CYREN, CYRIB, DAB1, DAB2, DAG1, DAO, DAP, DCD, DCN, DCST1, DCTN2, DCUN1D2, DCUN1D3, DCXR, DDIT4, DEFA3, DEFA6, DENND5A, DGKH, DGLUCY, DHX36, DIAPH1, DIO3, DKK1, DLAT, DLC1, DLD, DLG1, DLG3, DLG4, DMAC1, DMAP1, DMPK, DMTN, DNAJB1, DNAJC19, DNASE1L3, DOCK1, DOCK10, DOCK11, DPEP1, DPH2, DPH3, DPH5, DPYS, DRD4, DSG1, DTX3L, DUOX2, DUSP1, DUSP14, DUSP19, DUSP8, DYNC1LI1, DYNLL1, DYNLL2, DYSF, E2F1, EARS2, ECSIT, ECT2, EDC3, EDN2, EEF1A2, EEF1G, EEF2K, EFNA3, EFNB1, EFNB2, EGFR, EGLN2, EGR1, EGR3, EHD1, EHD3, EHMT1, EHMT2, EIF2S1, ELANE, ELOVL1, ELOVL2, EMILIN1, ENG, EP300, EPHA1, EPHA4, EPHA5, EPHB2, EPHB4, EPHX2, ERBB2, ERC2, ERCC3, ERCC4, ERCC8, ERLIN1, ERN2, ERRFI1, ETFA, EXT2, EXTL1, EYA3, EZR, F11R, F2RL1, F2RL2, F8, F9, FA2H, FABP7, FAM162A, FAM170B, FANCD2, FAP, FAT1, FBXW7, FCER1G, FCGR2B, FCRL3, FDFT1, FEN1, FER, FERMT2, FFAR1, FGF1, FGF12, FGF2, FGF23, FGFR1, FGFR2, FGFR4, FGFRL1, FIGN, FKBP1B, FKBP4, FLCN, FLNC, FLOT2, FLRT3, FLT3, FLT4, FN1, FOS, FOSB, FOXA1, FOXC1, FOXE3, FOXF1, FOXM1, FOXO3, FOXO4, FOXP1, FRG1, FRMD7, FRZB, FSHB, FSHR, FSTL1, FSTL4, FURIN, FXN, FYN, FZD2, FZD4, G6PD, GAL, GALC, GANAB, GATA1, GATA2, GATA3, GATA4, GBA1, GBP1, GBP5, GCLC, GCN1, GDF15, GDF5, GDF9, GGT5, GGT7, GHRHR, GHSR, GIP, GJA3, GKAP1, GLDC, GLI1, GLI3, GLIPR1, GLMN, GLP1R, GLRA2, GLUL, GMDS, GMFB, GMNN, GMPR, GNA13, GNAL, GNAS, GNB1, GNB3, GNB5, GOLM1, GOLPH3L, GPAM, GPAT4, GPC1, GPC3, GPER1, GPI, GPLD1, GPNMB, GPR18, GPR68, GPRASP3, GPS2, GPT2, GPX1, GREB1L, GREM1, GRID2, GRIK5, GRIN2D, GRIN3A, GRINA, GRN, GRP, GSC, GSK3A, GSK3B, GSN, GSTA4, GSTK1, GSTM2, GSTP1, GTF2E1, GTF2H2, GUCA1C, GUCY1A2, GUCY2F, GUK1, H1-6, H3-3A, H3C13, H3C14, H4C1, H4C12, HAAO, HACD2, HAP1, HAUS1, HAVCR2, HBB, HBEGF, HDAC2, HDAC4, HECTD4, HECW1, HEG1, HEXB, HFE, HFM1, HGF, HHEX, HIF1A, HIF3A, HIP1R, HIPK2, HLA-A, HLA-C, HLA-DPA1, HLA-DRA, HLA-F, HLA-G, HMGB1, HMGB4, HNF4A, HNRNPA1, HNRNPD, HOXA11, HOXB1, HOXD13, HPCA, HPSE, HRAS, HRH1, HS3ST4, HSD17B13, HSP90AA1, HSPA13, HSPA1A, HSPA1B, HSPA1L, HSPA5, HSPA6, HSPB1, HSPB7, HTR1B, HTR2A, HTR2B, HTRA2, HTT, HYAL1, ICOSLG, ID2, ID3, IDE, IDH3G, IFNA17, IFNA6, IFNAR2, IFRD1, IFT140, IFT43, IFT70A, IGF1, IGFBP4, IGL, IHH, IK, IKBKB, IKZF1, IL10, IL12B, IL18, IL18R1, IL1B, IL20RB, IL22RA1, IL23R, IL24, IL27, IL27RA, IL36RN, IL6, IL6ST, IL7R, INAVA, ING1, INHBA, INHBB, INO80, INPP5A, INPP5D, INPP5F, INPP5K, INSIG2, INTS7, INTS8, IP6K3, IQGAP3, IQUB, IRAK2, IRF4, IRGM, IRS1, IRS2, ISL1, ITGA2, ITGA2B, ITGA3, ITGAM, ITGAV, ITGB2, ITIH2, JAK2, JAK3, JSRP1, JUP, KARS1, KAT2B, KAT7, KCNB2, KCNE4, KCNIP2, KCNIP3, KCNJ2, KCNJ5, KCNJ8, KCNU1, KCTD18, KDM1B, KDM4A, KDM4C, KDM4D, KDM5B, KDM5C, KDR, KIF2A, KIF2B, KIF3A, KIF5B, KLHL22, KPNA6, KRAS, KRIT1, KRT19, KRT34, KRTAP19-7, LACRT, LANCL2, LARP4, LARS1, LBH, LBP, LCN2, LDLR, LEF1, LEO1, LEP, LEPROT, LETM1, LFNG, LGALS3, LGALS9, LGMN, LGR4, LHB, LHX1, LHX5, LIF, LILRA3, LIMA1, LIMK1, LIMS1, LIN28A, LMF1, LOXHD1, LPAR3, LPO, LPXN, LRG1, LRIG2, LRP1, LRP5, LRRK2, LRRN3, LSM14A, LSM2, LUZP1, LYPD3, LYZL6, M1AP, MACROD2, MACROH2A1, MAD2L1, MAGEL2, MAN2A2, MAOB, MAP10, MAP1A, MAP1B, MAP1LC3C, MAP2, MAP3K7, MAP3K9, MAP4K1, MAP4K2, MAP4K4, MAP7D3, MAPDA, MAPK11, MAPK3, MAPK8, MARK2, MARK3, MARK4, MASP2, MB, MBTPS2, MDM2, MDM4, MECP2, MED8, MEF2C, MEN1, MEOX2, MESP2, METTL15, MFSD2A, MGLL, MGRN1, MICAL2, MIPEP, MKNK2, MKS1, MLH1, MLH3, MLYCD, MMP2, MMP8, MMP9, MOGAT1, MPEG1, MPP2, MRAP, MRAP2, MROH2B, MRPL13, MRPL18, MRPL21, MRPL39, MRPL55, MRPS17, MRPS35, MRPS9, MRS2, MSH6, MSTN, MSX1, MT1F, MTERF2, MTHFR, MTMR2, MTNR1B, MTOR, MTPN, MTTP, MX1, MX2, MXRA5, MYBPC1, MYC, MYF6, MYH10, MYH6, MYH7, MYLK2, MYOD1, MYOG, MYORG, MYRIP, NADK2, NAP1L3, NAP1L4, NCAN, NCAPD2, NCAPH, NCBP1, NCBP2, NCK1, NCOA1, NCOA2, NCOA6, NDC80, NDST1, NDUFA7, NDUFB4, NDUFS2, NEDD4L, NEDD9, NETO2, NEUROD1, NF1, NFATC4, NFKB2, NKX2-1, NKX2-2, NKX2-5, NKX3-1, NKX6-1, NKX6-2, NLGN1, NLGN3, NLRP7, NLRX1, NME1, NME2, NMNAT1, NNT, NOD1, NOS1AP, NOTUM, NPAS1, NPAS4, NPFFR2, NPM1, NPPB, NPR3, NPTN, NR0B1, NR1H4, NR2F6, NR4A3, NRARP, NRP1, NRP2, NSD2, NSG1, NSMF, NTF3, NTHL1, NTRK1, NUB1, NUDT10, NUDT21, NUP54, NUP85, NUP88, NUS1, OAZ2, OCA2, ODF2, OGA, OGG1, OPA1, OPN1MW2, OPN3, OPRM1, OR2A14, OR2T34, OR4K14, ORC6, OSR2, OSTN, OTOP3, OTUD3, OTX2, OXT, P2RX4, P2RX5, P2RY1, P2RY12, PACS2, PACSIN1, PACSIN2, PAK1, PANK2, PANX1, PAPOLA, PAQR3, PARD3B, PARK7, PARN, PARP1, PAX6, PBLD, PCBD1, PCBP4, PCDH7, PCID2, PCM1, PCSK9, PDCD4, PDCL, PDE12, PDE7A, PDE8A, PDE8B, PDGFRA, PDGFRB, PDK1, PDLIM5, PDPK1, PDZD8, PECAM1, PELO, PEX13, PFN1, PGAM1, PGAM2, PGLYRP1, PGM3, PGS1, PHACTR4, PHB2, PHF2, PHLDB2, PI3, PI4K2A, PI4K2B, PIAS4, PIBF1, PID1, PIGL, PIGW, PIK3CB, PIK3CD, PIM2, PIN1, PINX1, PIP, PITRM1, PIWIL2, PJA2, PKD2, PKLR, PLA2G15, PLA2G2A, PLA2G4A, PLA2G6, PLA2R1, PLCB1, PLCB2, PLCE1, PLCG2, PLD6, PLEKHG3, PLIN2, PLIN5, PLK1, PLK3, PLK4, PLOD3, PLPPR5, PLSCR2, PLXNB1, PLXND1, PMF1, PML, PMPCA, PNLIP, POC1A, POLA2, POLG2, POLR2B, POLR2L, POR, POSTN, POU3F1, POU3F2, POU4F2, PPARD, PPARGC1A, PPEF2, PPID, PPP1CB, PPP1R10, PPP1R14A, PPP1R2, PPP1R27, PPP1R3B, PPP1R3D, PPP1R3G, PPP1R9B, PPP2R2A, PPP3CA, PPT1, PRKAR1A, PRKCB, PRKCD, PRKCG, PRKCI, PRKD1, PRKDC, PRKN, PRMT2, PRNP, PROX1, PSEN1, PSMA4, PSMA5, PSMA6, PSMB5, PSMC6, PSMD10, PSMD11, PSMD12, PSMD13, PSMD4, PSMD7, PSME4, PSMG2, PTEN, PTGIS, PTGS2, PTK2, PTK2B, PTP4A3, PTPN23, PTPRC, PTPRD, PTPRE, PTPRO, PTPRT, PTTG1IP, PXYLP1, PYDC1, PYHIN1, QDPR, RAB11A, RAB31, RAB34, RAB39A, RAB6A, RAC2, RACGAP1, RAD21L1, RADX, RAF1, RALB, RALGAPB, RAPGEF2, RAPSN, RARA, RASSF1, RASSF2, RB1, RBM10, RBM14, RBM15, RBM27, RBM3, RBP4, RC3H1, RDH10, RDX, REC8, RECQL, RELN, REST, RFTN1, RGMA, RGS4, RHBDD3, RHOA, RHOB, RHOBTB2, RHOJ, RIPK1, RNASE8, RNASEL, RNF139, RNPS1, ROBO2, ROCK1, ROMO1, ROR1, ROR2, RORA, RPAP2, RPL18A, RPL31, RPL32, RPL37A, RPS3, RPS4Y1, RPSA, RPTOR, RRAGB, RRP7A, RTEL1, RTN4RL2, RTP3, RUBCN, RUNX1, RUNX2, RUVBL2, RXFP2, RXRA, RYBP, S100A10, S1PR1, SACM1L, SAP30, SAV1, SCARB1, SCCPDH, SCG2, SCIN, SCN10A, SCN11A, SCN1A, SCN5A, SCN9A, SCP2, SCRIB, SCT, SDC4, SDHA, SDR16C5, SEC16B, SELENOM, SEMA4D, SEMA5B, SEMA6B, SEMG1, SERINC5, SERPINB9, SERPINE1, SESN1, SESN2, SETD2, SF3B2, SFN, SFRP1, SFRP2, SFTPA2, SH2B2, SH3BP1, SH3PXD2B, SH3RF2, SHANK3, SHC1, SHH, SHISA6, SHLD2, SHLD3, SHROOM2, SIGMAR1, SIK2, SIRPA, SIRT1, SIRT2, SIRT3, SIX1, SLC11A1, SLC12A7, SLC13A4, SLC13A5, SLC16A14, SLC17A3, SLC18A3, SLC1A3, SLC22A17, SLC24A4, SLC25A10, SLC26A4, SLC27A2, SLC2A1, SLC2A3, SLC30A9, SLC31A2, SLC44A2, SLC6A7, SLC75A1, SLC7A6, SLC8A1, SLC8A3, SLC9B2, SLF1, SLIT2, SLITRK1, SLU7, SMAD3, SMAD4, SMAD6, SMAD7, SMARCB1, SMC3, SMC5, SMG1, SMO, SMPD2, SNAI1, SNAI2, SNAP23, SNAPIN, SNRNP35, SNRNP70, SNRPD1, SOCS5, SOCS6, SOD2, SOX1, SOX15, SOX18, SOX4, SOX6, SPATA2, SPINK13, SPINK5, SPINT2, SPON1, SPTA1, SPTBN4, SPX, SRC, SREBF1, SREBF2, SREK1, SRI, SRPK3, SRSF7, SSTR4, STAM, STAP1, STAT1, STAT3, STATH, STIL, STK40, STN1, STOM, STRN3, STX8, SULF1, SURF6, SVIP, SWAP70, SYAP1, SYK, SYNJ1, SYT12, SYT13, SYT17, SYT4, SYT8, SYT9, SYVN1, TAB2, TAC1, TACR3, TADA3, TAF5L, TAF9, TAL1, TAL2, TAPT1, TATDN2, TBC1D20, TBR1, TBX2, TBXT, TCAP, TCEA1, TCFL5, TCP1, TCTN1, TDO2, TEK, TERF1, TERT, TESK2, TFDP2, TFIP11, TFRC, TGFB1, TGFB1I1, TGFB2, TGFBR1, TGFBR2, THOC2, THY1, TIAM1, TICAM1, TIFAB, TIMELESS, TIMM10B, TLR2, TLR3, TLR9, TMBIM1, TMBIM6, TMC6, TMEM38B, TMIE, TMIGD2, TMIGD3, TNF, TNFAIP3, TNFRSF11A, TNFRSF13B, TNFRSF13C, TNFRSF1A, TNFSF13, TNIP1, TNNI1, TNNI3, TOMM20, TOMM34, TOP2B, TP53, TP53BP1, TPR, TRAF4, TRAM1L1, TRAPPC12, TRAPPC6A, TRAPPC6B, TRIAP1, TRIB2, TRIM15, TRIM16, TRIM3, TRIM31, TRIM35, TRIM36, TRIM59, TRIM62, TRMO, TRMT11, TRPM1, TRPV2, TRPV4, TRPV6, TSC1, TSPO, TSSK2, TUBA1B, TWF2, TWIST1, TXN, TYMS, TYRP1, TYW5, UBA52, UBB, UBE2J1, UBE3D, UBR3, UBTFL1, UBXN2A, UCN, UFL1, UGT1A9, UGT3A2, UNC13D, UNC5D, UQCR10, UQCRQ, USF1, USH2A, USO1, USP16, USP8, VAMP1, VAMP7, VEGFA, VEGFD, VIP, VKORC1L1, VPS11, VPS35, VPS35L, VPS51, VPS9D1, VSIG4, VSIR, VSNL1, VWC2L, WDPCP, WDR36, WDR46, WDTC1, WEE2, WFDC10A, WFS1, WIPF2, WNK1, WNK2, WNT2, WNT3A, WNT4, WNT5A, WRAP53, WRAP73, WWP1, WWTR1, XBP1, XDH, XPA, YME1L1, YTHDF2, YWHAE, ZBTB1, ZBTB18, ZBTB7A, ZBTB7B, ZC3H12A, ZFP42, ZIC3, ZMIZ1, ZMYND8, ZNF35, ZNF385A, ZNF423, ZNF598, ZPBP
Column: bt-30-1-98-supple2.xlsx-GO_BP-Unnamed_64

Paper: PMC8724844 (part 35 of 138)
